Paper: PMC10599805 (part 1 of 18)
Gene lists read by software from the paper's tables and supplementary files (Rummagene). Names were converted to human gene symbols, whatever the organism studied; row order is not kept.

Column: res-133-791-s001.xlsx-All_Cell_Types_DEG-Type_I_Myonuclei
Genes (535): PER1, MGST3, PTP4A1, TMCC2, MOB3B, SLC7A6, TTLL11, TXNDC11, SGCE, ELL2, KCNJ2, CATSPERT, MT-CYB, TERF2IP, PDE4D, EMG1, TRIM7, PPARGC1A, MYOZ2, ZNF710, HP1BP3, VGLL2, ALK, MYL11, GSE1, TUT4, PIGB, RPA3, LARP1B, MT-CO3, MIA2, SYNE1, STRIT1, UNC5D, USP54, DHRSX, MCL1, PDE7A, NKAIN3, PDLIM1, GPD2, ANKRD9, ESYT2, FKBP5, DISC1, PTPN3, AGBL3, WIPF3, PCGF5, RFTN1, BRINP1, SLC60A2, MAP1LC3B, ARHGAP10, LMOD3, MYH6, ACSS1, EYS, ABCC9, MAP2K6, LAD1, AOPEP, ADAMTS19, PEX5L, SGCG, WNT9A, MYOM2, IFT81, PLEC, TNNT1, TMT1A, SF3A3, YBX3, CMSS1, ANKRD1, ZDHHC13, GLIPR1L1, GRIP2, FAR2, RIF1, SLC16A7, RPL31, RNLS, GABPB2, MTUS1, ZNF556, OXCT1, HDDC2, LRP4, SGMS1, SPOCK1, AAMDC, DEPTOR, LRP1B, ABCA6, CCN1, MYOT, FAT2, UQCRC2, TMEM135, EIF1, DNHD1, SMAD9, MBNL1, BICC1, FOXP1, ABCG1, FTL, CKMT2, PFKFB3, FOXP2, HDAC9, LMOD2, PDE8A, NBPF26, ZNF638, PAIP2B, DLG2, POPDC2, CAND2, ACSS2, NRG2, LPP, KIF21A, GTF2F2, NDUFB9, ZNF106, ZNF680, CPT1A, CA3, ABLIM2, AIG1, PHTF2, TSPAN7, CCDC141, SIRT2, SMYD1, DGKD, CASTOR2, SLC38A1, SNAP23, PPM1K, MEF2C, MAN2A1, RHOT1, BACH1, TENT5A, KCP, CFAP61, IDH2, EPC1, ERBB4, HECTD2, SLC24A3, AHNAK, MEIS1, ARL17B, COQ9, SQSTM1, COQ10A, H3-3B, TTN, KIAA1671, SIK3, ZFP36, CD36, FHL2, IFT43, SBK1, PDE7B, NR4A1, REV1, SMTNL2, JUN, LDLRAD4, ICE2, OSBPL8, HNRNPH1, SSH2, MAML3, FOXO1, PLIN5, NOS1, ACADM, SLC16A10, MT-ND4, MT-CO2, PAM, PTPRQ, FBXO40, BZW2, MCU, AKAP9, BLCAP, TRIM13, RHOBTB3, RNF213, SACS, CEMIP, ABCA1, RBL1, AGBL1, RAB10, SRSF5, FNIP1, MYH7, VEGFA, FAM217A, MICU1, EGF, ADGRA3, CADM2, ETF1, KCTD8, MAPRE2, ACVR1, ATP2A2, GTF2IRD1, KLF13, DGKB, LMOD1, ZNF385B, TNNC2, ATOH8, PIK3R1, BAG3, CEP85, TESK2, AGL, ASB8, JAK1, DPF3, PTEN, HSPB7, KLHL41, FOS, BCL2L14, HOOK2, LARGE1, NCALD, TOGARAM2, RBM24, THRB, MYH7B, ABCA10, MCF2L2, RNF157, ACSM6, ASB5, ATP2A1, ANKRD28, MYBPC1, POLR2A, UBE2H, RALGAPA2, ANO5, YAP1, B3GNT5, PABPC4, ASTN2, CALD1, AMMECR1, BTG2, PPP1R3C, SLC22A5, PKD2L2, RSRP1, SLC7A6OS, TGFB3, SEMA6A, CKM, RASGRP3, ENOX1, RALGAPA1, TSC22D1, ARPP21, DST, TEAD4, MT-ND3, WDPCP, MDH1, PPP1R3A, HDAC5, SLC16A4, FNIP2, PRKCE, DOCK10, TTC39B, SLC22A4, ZNF780B, RRAD, FAM151A, ALPK3, TEAD1, ANKUB1, PPP3CC, IGF1R, CEBPB, ANXA2, BICD1, PRICKLE1, IGFBP5, HNRNPDL, PPDPFL, PGM5, CRYAB, SLC22A3, SOBP, CRIM1, ATP8A1, KLHL31, LRRC38, BCL6, UBC, G3BP2, TRIM63, AHCYL1, SEMA3C, TMEM65, SLCO5A1, RDX, MT-ATP6, ANKRD26, NNMT, SEC13, LRRC39, SYT2, MFGE8, ACAT1, PLCD4, HS6ST3, EPB41L4B, MLF1, SH3PXD2A, SFMBT2, OTOGL, NR3C1, RNF150, EFCAB13, TFPI, IP6K3, RTN4, ANGPT2, AZIN1, CCNYL1, GCLM, ABHD3, FBXL13, SOX6, GRIK1, STARD13, SOS2, ME1, NRG4, NFE2L3, XIRP1, PDK4, EGR1, TMEM108, MROH7, DUSP1, MARK4, LRIG1, ERAP1, IL12RB2, DAPK2, TPT1, HERC1, IFNGR2, ACACB, TTC19, SLC43A2, GPATCH8, UMAD1, TMEM38B, TMEM38A, MYL6B, ERRFI1, ADAMTSL4, MB, PPP1R27, SPPL2A, HEMK1, AUTS2, SH3BP5, RBM20, BACH2, C14orf39, CAMTA1, GLRX, CCDC63, ABLIM1, MYOM1, PRKAG2, CAP2, MYLK4, ETS2, TRIO, ACOT11, STK17A, PRRX1, GABARAPL1, CYSTM1, GLRA1, IGF2R, TP63, ESRRG, WSB1, OXNAD1, SLC11A2, SLC25A25, RPL3L, AASS, FLRT2, NPHP1, HDAC4, HSPB1, AHI1, BCKDHB, MDM2, PALMD, TRAK1, TPM2, STAG3, ATP6V1F, MAX, RYR3, SFXN4, GAS2, QKI, MBP, GPSM2, TLE4, ANTXR2, PPFIBP1, SAMD4A, TAS1R1, FGD4, ACTN2, ATP1A2, ANKRD23, RAB11A, HSPB8, STK40, MTSS1, RFX7, ITGB6, CYREN, PLPP1, COX6A2, AMPD3, NREP, SLC9A8, DIP2C, XPO1, RBFOX2, RPLP1, JAK2, HK1, CDH13, KCNQ5, MYL3, MYLK2, PRKCA, ANKH, SPTB, EMC3, MAP3K14, P4HA1, ANAPC16, FEZ2, AQP4, OIP5, KLF10, IL6R, DRC8, PMP22, NRIP1, SLTM, NBEAL1, PADI2, TLE1, CD302, FAM184B, TCF4, ASB18, ATP1B1, MAMSTR, NR6A1, RUSC2, PLXNA2, PARM1, SRA1, GHR, RBFOX1, PCMTD1, SRL, GBX1, DOP1B, TXNIP, ENDOD1, CEP85L, FANCC, PDE3A, SPRED2, XPO4, PDLIM5, ABCC1, UPF3A, TRPM7, MYL2, IGFN1, CLIC5, SLC8A3, MIDN, BMERB1, ZHX2, ANKRD39, HES1, CRYM, RIN2, ZNRF2, ESRRB, IER5, MPP7, CAMK2D, FILIP1L, CUEDC1, CCSER2, OTUD1, TEP1, HS3ST5, IL1RAPL1, NCAM1, HIF1A

Column: res-133-791-s001.xlsx-All_Cell_Types_DEG-Type_II_Myonuclei
Genes (582): GYS1, TNNT3, STAG3, PNISR, PDZD2, KLF10, RUSC2, ART1, LPP, CREBRF, FKBP5, MYL2, GAB1, SLC49A4, EIF4EBP2, TSC22D1, HOMER2, CSRP3, FBXL4, MAMSTR, SRPK2, PLCD4, SSH2, TPM2, CALD1, PRKD3, KIAA1217, OSBPL11, DPP6, GHR, ADPRHL1, AHNAK, MRTFA, HADHB, TRIM7, TNNT1, HDAC4, LRRTM3, ST3GAL2, PXN, SUN1, VGLL2, KCND3, DENND2C, PDK4, AIG1, ANKRD52, ANO5, ACVR1, EPC1, MICAL3, APOBEC2, RAB10, NDRG2, BAG3, CDC42EP3, NFIX, CEP112, MOB3B, ACTG1, SLC8A3, ACAP2, CEP128, ITIH4, GPD1, TPM3, TMEM70, SMYD1, ABCC5, ACTA1, CMBL, AGBL3, ABHD3, AAMDC, TMEM120B, SRRM2, DOP1B, DNAJB1, MT-ND3, NRG4, MLF1, HES1, POLB, MPP7, CD38, ZEB1, DUSP1, YBX3, STS, DUSP10, RALGAPA2, SPIDR, SH3RF2, TNNI1, FREM2, RPL37A, LDHA, PDE4A, LMOD3, LMTK2, RPLP1, STARD13, INPP5B, FOXO1, ABCA6, TNS1, CERS6, CDIN1, ARHGAP28, DES, ACTB, CCDC196, MT1X, ULK1, SLTM, GMPR, MT-CO3, TBC1D1, PER1, RAP1B, BTG2, UBE2B, NREP, PHKG1, ANKS1B, MIA2, HOMER1, GOLPH3, ANK1, FOS, RAD51B, DAAM2, TPRG1, TP63, MAP3K14, GLUL, SMPDL3A, CHD9, TRIO, SGCD, R3HDM1, SPEG, KLF9, ZBTB1, ASB8, ABCA9, EIF4G2, PXDNL, TCAP, FEZ2, NPAS3, AGPAT3, TMEM108, SNED1, MAOB, FOXO3, KHDRBS2, TUT4, DPF3, ERBB4, RPTOR, AGL, TGFB2, CADM2, ABTB2, KANTR, SPATS2L, AKAP9, PPP3R1, MYL1, KCP, OBSCN, ETS2, RRAD, RNF150, WNK1, MYH7, ACSS3, BIN1, EEF2K, RC3H1, SRSF5, RPA3, ZNF423, NAP1L1, PPM1B, DGKZ, PLEC, SLIT2, EGFR, PRKCA, HCN1, PRKAG3, WNT9A, SLC16A1, CYREN, STIM1, PLN, ETFDH, UCP3, CFLAR, PRR16, BACH1, GTF2IRD1, NPHP1, OPTN, RAB11A, HNRNPDL, RIN2, IP6K3, ATP2A1, MCL1, SSBP2, CAST, SESN1, CACNA1S, COX6A2, LMOD1, GREM2, LARP1B, HP1BP3, PDXDC1, RORC, PPP1R3A, DGKD, RYR1, ABLIM2, CCDC192, STAC3, NOS1, ENO3, KLHL31, MYOZ3, DRC8, MDM2, PDE11A, SEMA3C, LCOR, LRRC2, TECR, ZFPM2, PRICKLE1, NR4A3, CASTOR2, DAPK2, EPS15, SLC7A6OS, AMPD3, H3-3B, AGBL1, ANGPTL4, AFAP1, JAZF1, NUBPL, RASA4, RHEB, ZNF680, ACACB, OSBPL9, CKMT2, PFKFB3, NR4A1, FBXL13, MYBPC2, RBMS1, SMAD9, MB, PCNT, DAB2IP, RUFY3, WDPCP, UBC, TNNC1, SHLD1, KTN1, RNF157, RBFOX2, USP28, MEIS1, MRLN, CAND2, MT-ND4, OTOGL, ZNF516, ATP2B2, PIGB, NRIP1, MYOZ1, NFAT5, TPCN1, KAT6B, TSPAN7, FILIP1L, HSPB8, NDRG3, PTPN4, ACTN4, LIMA1, PMP22, GBX1, RAMP1, KIF21A, ABCA5, ARHGAP21, GAPDH, STRIT1, MAX, MYH2, SH3RF3, CPEB4, BLCAP, SPECC1L, MKNK2, GPAT3, RNLS, SEMA6C, RPL31, TSPAN8, G0S2, TRAK1, SIK2, SLN, TMEM14B, MLYCD, SLC7A6, RYR3, SLC19A2, ANKRD26, NIN, ASTN2, MYO18A, RNF144B, ARPP21, TNIK, ZFYVE16, ZNF106, MAML3, ACOT11, EYS, TMEM233, NEURL1, HPN, RAB2A, MGST3, TMEM38B, CAPN7, ABCC1, SLC29A2, ZBTB16, CPVL, BMERB1, SLC38A1, MFGE8, RNF122, IL6R, ARHGAP18, TPM1, USP25, XPO4, LRRC38, SOX6, UBXN2A, NAV3, CUTC, ANKUB1, PTGES3, FHL3, ERAP1, EML1, SVIL, PLEKHN1, G3BP2, SBK1, XIRP1, NDUFB9, TCEA3, CDK8, RBFOX1, EYA4, SLC25A33, PPP1R3C, ENDOD1, PYGO1, POLR2A, SPG21, PPARD, HECTD2, JAK1, SCN1B, RBMS3, WSB1, CEBPD, GPSM2, NEDD4L, ANAPC16, PTPRQ, ANKRD1, HNRNPH1, ABCG1, DIPK1A, SMARCD3, ABCA10, GPCPD1, PLCE1, SGCG, TENT5A, RTN4RL1, MYL3, NR6A1, MRTFB, IGF2R, SAMD4A, NMNAT1, NRP1, FNIP2, GALNTL6, GLRX, ANKRD23, TMEM178B, FOXN3, SLC24A3, BZW2, ALPK2, BACH2, TERF2IP, TRIM63, PIK3R1, PAM, EGLN1, ELL2, ARHGAP10, PPP3CC, ECHDC3, GRIP2, SYNPO2, JPH2, CFAP61, LDLRAD4, CASQ1, ENOX1, ANKH, HYCC1, CRK, UNC45B, SLC22A4, IGFN1, SLC25A37, PPP1R27, WIPF3, STON2, ARID5B, HECTD1, GABARAPL1, PGM5, TRPM3, HNRNPU, TTLL11, ALPK3, RTN4, SPATS2, TMEM38A, SPOCK1, TTN, KCTD8, ITGA7, XPO1, MT-CYB, PDE3A, SPTB, CHSY3, TBC1D4, AP4S1, HDAC9, SLC43A2, MCU, RHOBTB3, MLIP, NEO1, CKM, PLEKHH3, JMJD1C, GDNF, ZRANB1, NT5C2, FBP2, PAK1, HSPBAP1, FAM217A, PDLIM7, FOXP1, KCNQ5, CLCN1, TPT1, ACTN2, CAMK2G, RASSF8, ANGPT2, PCGF5, FANCC, STMP1, BTD, MYLK4, SCML1, LPIN1, KLHL30, LATS2, RAB12, TMEM135, CLMN, DYSF, CACNB2, JAK2, PCDH9, SKIL, PDLIM3, CA3, HOOK2, GRIK2, MPV17L, HS3ST5, ATP2A2, UNC79, NKTR, FSD2, ZNF609, PHTF2, SFMBT2, NFIC, KLF13, PALMD, HADHA, USP53, RIF1, SNAP23, SLCO5A1, RASSF3, TCAIM, ATP1B1, SF3A3, HBP1, RB1CC1, RASA4B, TAS1R1, ABCA1, MYH1, KDM6A, TBCK, NT5DC1, SH3BP5, IGF1R, RTN2, DDI2, CAMK2D, SMG1, USP54, GADL1, TXNIP, TTC3, CLIP4, ABRA, MYOT, SLC36A2, ARRDC2, MT-ATP6, MTSS1, SLC22A3, MCF2L2, ADAMTS19, CLIC5, CMSS1, PBX1, TBC1D8, OSBPL8, EGF, SLC60A2, ZNF385B, ACSL1, FHL1, RBM20, SSUH2, MEF2C, MT-ND1

Column: res-133-791-s001.xlsx-All_Cell_Types_DEG-Hybrid_I-II_Myonuclei
Genes (768): AMMECR1, KLF12, KCTD8, HS3ST5, VDAC3, MUSTN1, MROH7, TXLNB, DOCK4, NDUFV1, PPARD, BCL2L14, PPP1R27, ANKRD9, TMEM65, STK40, CES3, ASAH1, STK17A, ACTN2, SORBS1, HERC1, HDAC9, EMG1, NT5C2, WIPF3, ARPP21, PPP1R3A, SLC43A2, MYO1E, COQ9, ERBB4, HIF1A, MYL2, MEF2C, SEMA6A, S100A1, VPS13A, MYL1, ATF1, GTF2IRD1, NR2C2, PDE4B, KLF13, MTUS1, FAM184B, AUTS2, EGR1, RPA3, DLG5, FHOD3, ATP5MJ, ESRRG, ASXL1, TNNC2, DLG2, RPL39, MAPRE2, PEBP4, MAP3K14, MYOT, CRK, MAP2K6, TBCK, FRY, PTPN3, MLXIP, KCMF1, MB, HDAC4, CTBP2, KLHL31, SETX, ESR1, BTG2, ANKUB1, C10orf71, KCNQ5, UMAD1, PDE7A, TEAD4, HES1, FNIP2, RAP1B, IRS1, PCGF5, ENO3, NUP98, IGFBP5, VWA8, CHCHD3, NR4A1, ITCH, BDP1, RAB1A, MAMSTR, MYOM1, SLC16A4, FARP2, SAMD8, ABHD3, RXRA, ARHGAP18, CHP1, FAF2, ATP8A1, TFEB, VGLL2, MYLK3, XIRP1, TPT1, RDX, ATP1B1, CPT1A, PPM1K, B4GALT5, NFATC3, ELL2, HMGN1, GSE1, MT-ND4, ATP5F1D, XIRP2, PLN, HDAC5, SOX6, APPL1, SSH2, NAP1L1, PRKACA, RIF1, FILIP1, CRIM1, IFT43, ZCCHC2, MYO18A, VPS13D, TNNT3, TMEM182, NNMT, ACADVL, CASQ1, TNNT1, STRN3, MT-CO3, FHL2, SLC25A36, GRIK1, ETF1, ANKRD23, TMEM38A, ZSWIM6, ANKRD26, MYH2, XPO4, ERAP1, OTUD4, FLRT2, MT-CO1, ULK1, ZIC1, PDK4, ABCC1, LRRC38, WDPCP, AIG1, ANGPT2, CELF2, PTEN, CD99, CYSTM1, CBX1, CACNA2D3, MT-CYB, PRKCQ, DEPTOR, YPEL1, SLCO5A1, MAP1LC3B, PER3, RARRES1, FGD4, RNF213, ADAM17, SRA1, IP6K3, TCEA3, SPATS2L, NRIP1, ATP5PF, POLR2A, TMEM108, NFE2L3, FILIP1L, UVRAG, HTR2B, USP13, KIF21A, LMOD3, TEP1, ATOH8, SLC9A8, COX5B, MECP2, PLCB1, TTC19, SGCD, ATG7, B3GNT5, OGA, TLE4, IGF2R, ANKH, HSPB6, H3-3B, SEMA3C, NRG2, ZNF423, ABCG1, SESN1, AMD1, DIP2C, ABCC9, TNNI1, PPM1D, TNS3, SENP5, SLC16A10, KMT2C, RBFOX1, MYL3, SLC60A2, COX6A2, BACH2, IL17D, LRRC2, ARHGEF12, DOK5, BAG3, ZNF106, TXNIP, CDK8, SLC19A2, ACAT1, YIPF7, ATP1B4, PIK3R1, AGBL1, FKBP5, GNPTAB, PGM5, LDB3, AAMDC, CDH13, PTPN1, SH3BP5, MCU, TSPAN3, PABPC1, ABCB4, TRIM7, DPF3, HBB, MDH1, PRRX1, LARGE1, STAG1, JUN, FREM2, GOLIM4, CCNYL1, COX7C, FBXW7, IDH2, NNT, SEMA6D, FBP2, IGFN1, PADI2, ROR1, P4HA3, EGF, MYL11, FTH1, SLN, BICD1, DGKD, SCARB2, CDC42EP3, SOBP, SMG1, CEP85, ANAPC16, ABCA10, TRIM63, GABARAPL1, ASTN2, YAP1, CSRP3, ANKRD11, BSG, KCNN3, FBXO40, POPDC2, SMARCD3, AKAP13, TRIM13, TECR, GAPDH, SH3BGR, ASB5, CMSS1, PDLIM7, SLTM, PTPRQ, ATP5PO, MYBPC1, CADM2, HSPB8, ATP5MC3, WNT9A, CD302, PABPC4, MPV17, UPF3A, GHR, DRC8, CMYA5, HSPB1, AOPEP, RORA, RASGRP3, TDRD3, DNAJB1, BLCAP, CFL2, PPP3CC, RUSC2, PATJ, ZNF516, NDUFS1, EPHX1, NKTR, ACTA1, DIAPH2, DUSP1, SCAI, MAPT, SFMBT2, LATS2, STX5, TCF7, TTC39B, RBM24, ARID5B, IER5, NR3C1, PDLIM5, MYL6B, TEAD1, CASTOR2, TMEM38B, ZNF680, ARMH4, SGCG, SACS, MYH7B, DNAJA4, CUEDC1, RBM20, COQ8A, PIGB, EPS15, SPOCK1, ST3GAL2, FANCC, XPO1, PAIP2B, SF3A3, CPEB3, KIAA0408, REEP1, MCL1, ADGRA3, UQCRC2, TPM1, RBL1, CUX1, CEMIP, RTN4, FNIP1, BMERB1, FSD2, EEF2K, MIA2, GCLM, TAF1, G3BP2, LYPLAL1, FOS, MITF, TECRL, ENDOD1, PAM, ANGPT1, CACNA2D1, ANK3, PPFIBP2, BCL6, GPD1L, PPP1R3C, MEIS1, ZHX2, SFXN4, GPD2, GGT7, RIN2, PLXNA2, GBX1, PARN, ECPAS, ZC3H7A, MDM2, SLC24A3, RHOBTB3, RPLP1, PDZRN3, ABCA1, ATP2A1, ATP1A2, MACROD2, PPFIBP1, CYREN, FOXN3, ATP5F1C, SHPRH, ARPP19, TPM2, DDX17, ALPK3, DES, ACOT8, CDH15, ITGB6, KALRN, STAT3, PPP2R5C, ADAMTS17, OXNAD1, GRIP2, COX20, SYNPO, MAP4, PPARGC1A, AZIN1, RNF11, ANKRD28, ABLIM2, ADCY9, PMP22, LRP4, LPIN1, HECTD2, AMPD1, DGKZ, VCP, MBNL1, TXNRD1, KBTBD12, RAPGEF1, MPC1, PGAM2, NFE2L2, KTN1, ZNF385B, ACOT11, ZNF609, ACSS2, TTN, LPP, IL6R, SUN1, NEK10, MAN2A1, RHOA, QKI, GALNT2, ACVR1, MKNK2, SPRED2, OSBPL8, CEP68, TESK2, GPSM2, ABLIM1, ENOX1, ESYT2, ME1, NR6A1, OBSCN, FOXP1, SGCA, KCND3, PTPN4, JAK1, CLIC5, PALMD, AVL9, NFIC, RNF157, DTWD2, NHLRC2, MBNL2, FOXO1, CLCN1, TTC3, SLC1A4, CYB5R1, MAPK1, DNAJC2, TPM3, DCAF6, TRAK1, MT-ND1, LCOR, YWHAE, BCKDHB, CAMTA1, STAU1, MCF2L2, NDUFB9, RAB11A, TMEM135, PLEC, HK1, STAG3, MT-CO2, PRKCE, KDM6A, BCO2, AHCYL1, LRRN3, AKAP6, SMPX, KDM3B, CAMK2D, PDE4D, TNRC18, PPP6R2, ICE2, PPDPFL, TYW1, HIPK3, ZNF710, TULP3, MPP7, SYNE1, RBFOX2, SPTB, TTLL11, TXNDC11, CHCHD10, GAS2, AGL, BACH1, EML1, TNNC1, PHF8, EPN2, IMPA2, SRSF5, CUTC, SPAG9, MOB3B, TRIM54, ZFP36, RHOT1, SLC3A1, PPP1R12B, PPP2R3A, WNK2, MT-ATP6, MAFG, ABCA6, ETS2, JAZF1, ATP6V1F, CEBPB, UACA, COXFA4, SPDYE1, SBK1, DLGAP4, ATP2A2, PLEKHM2, KCNJ2, ACADM, RERE, LIMCH1, PTRH2, FRAS1, ATP5F1A, PDE5A, NOS1, PDXDC1, HIVEP3, LMOD2, PARD3, RNF144B, C14orf39, SGMS1, ZNF638, ASB8, SMAD9, ELF2, TENT5A, PPP1R1C, MAGI1, SAMD4A, CA3, CD36, SMTNL2, UBE2D1, SLC22A4, FEZ2, CDK19, ASB15, TCAP, ESCO1, DST, MAML3, GBE1, ITIH6, ARF4, KCP, BCAS3, UQCRB, ZFAND3, HNRNPDL, MYLK2, HNRNPU, ANO5, SEMA6C, PCMTD1, SCAPER, ZFHX3, KLF10, CYP2J2, ZCCHC17, ARIH1, EYS, FHL1, RPL3L, JAK2, LRRC39, GTF2I, SMYD1, GATAD2B, NEB, NREP, SLC11A2, ARNT, CUL3, SOS2, SLC7A6, LAMA2, GPAT3, LRIG1, TMEM131L, TLE1, RTN2, EMC3, CISD1, NRG4, SLC22A5, MFGE8, PFKM, TBX15, ANKRD39, ANKRD1, GRB10, STARD13, SRL, RUFY1, YBX3, HADH, SLC25A33, PER1, LDLRAD4, IFT81, POLR1C, SLC7A6OS, USP2, MGST3, ESR2, RPS29, MAX, MT1X, ABRA, CKMT2, FYCO1, MYOM3, PDE8A, ACACB, SEC13, HNRNPM, PIK3CB, DNHD1, COQ10A, HIBADH, ARHGAP10, UBC, AKAP9, HEMK1, MRS2, WWP2, SIRT2, UBE2G1, MT-ND3, CPEB4, PFKFB3, MYL12A, GLRX, EXOSC7, KLF9, ATP5ME, MYOZ2, SRRM2, PKD2L2, SPPL2A, PPP1R10, PIR, CFAP61, IL12RB2, RYR3, EXOC6, FTL, FBXL13, MCEE, TSC22D1, ZNF780B, CTNNA3, MYH7, FAM219A, RRAD, AMPD3, FGFR1, SQSTM1, CKM, FOXP2, WIPI1, OVOL2, MTSS1, PLAAT1, MARK4, ASB18, CERS6, ACTN4, BZW2, AGBL3, RPS23, STRIT1, IDE, WDR37, LRRTM3, HOOK2, APOBEC2, IFNGR2

Column: res-133-791-s001.xlsx-All_Cell_Types_DEG-Regenereating_Myonuclei
Genes (1193): FNDC3A, RASA2, FLRT2, PAPPA, DAPK2, STAG3, GALNT17, MTSS1, GALNTL6, ZNRF2, MLLT3, SLC2A13, BBS9, ARHGEF7, ARMC2, CAMK2G, DISP1, NFATC3, ATG2B, ENTPD7, KLF6, RPS24, ATP2C1, ABTB2, ACSL3, RIPOR2, CDK8, GABARAPL1, KLHL30, PRKAR1A, MYBPH, CACNG1, MEF2A, CLASP2, MEIS1, PLCB1, ZC3H6, PHKA1, CIRBP, BCL6, DPF3, CUX1, MYBPC2, ERBB3, TENT2, MCF2L2, NRIP1, CAND1, SGCA, ZNF608, STARD7, MAMSTR, GYS1, EXOC4, ZNF521, NUP107, PER3, ATXN3, MYO9A, SIRT2, CC2D2B, UBC, CDCA7L, DZIP3, RNFT1, USP48, MED23, MYO10, SYTL3, SSUH2, CRY1, LAMA3, COCH, OTOGL, TEF, ZNF544, KIZ, NAA25, MROH7, ANTXR2, RRM2B, ZMYM2, NAV2, NR1D2, DNAJB1, RBFOX2, IPO7, MUSK, UTY, AKAP9, HNRNPH3, KCNS3, TTC7A, LRP6, ZNF33B, STAM, XIRP1, LIMK2, SNX14, COBL, NR3C2, NDUFB9, AHNAK, DENND6A, FBXW8, SVIL, BACH1, MTUS1, SREBF1, RSBN1L, NNAT, LRRC28, DNAJC13, PHTF1, PRUNE2, MT-ND3, EXOC7, LARP1B, SMTNL2, RIF1, TNNC1, ADPRHL1, TSEN2, IL7, ST3GAL5, ASTN2, PLEKHA6, SSH1, PLCL2, BNC2, CPLANE1, RNF185, TOM1L2, GSE1, GTF2IRD2, SPPL2A, SSPN, CUEDC1, DENR, DLEU7, PTPRF, MDFIC, FLNC, WSB1, ATF2, NT5C2, PTPRQ, ATE1, RAB3GAP1, RTCA, RNLS, MCAM, ZBTB46, KDM5D, SMURF1, NOCT, GXYLT2, NIBAN1, ABCC4, BCL2L1, TBC1D1, RPRD2, CDC42EP3, PABPC1, EPB41L5, KPNA1, CLCN1, SDK1, SAA1, NRG2, ESR1, SIL1, ATF7IP, MUSTN1, NAP1L1, TFDP2, TPM2, PFDN1, DST, BMAL1, EZR, CUL4A, ARHGAP24, DCP1B, ABHD2, TMEM94, KCTD8, USP9Y, ZDHHC14, MTFMT, NIPSNAP2, UCK2, CLIP1, PKM, TMEM65, DDIT4L, LITAF, DLGAP4, ACVR1, SSH2, MEF2C, GREM2, TANK, ZBTB20, ABRAXAS1, CALM1, DYNC2I1, SRA1, SLC2A4RG, TNNI2, UBN1, CACNG6, PPL, BHLHE40, FAM222B, OSBPL8, AGO2, SNX27, DUSP1, CECR2, MYOZ3, SLC30A9, NPHP1, RPS3A, AHI1, ORC3, NPAS3, FLVCR2, SORBS1, RBM20, SLC25A36, ATP2A1, ATXN1, SFMBT2, MYOM1, FOCAD, CMTM7, PER1, USP54, ZNF704, RPL37A, ASCC1, LNPK, EPHB1, SLC19A2, SH3D19, MAT2A, ZC2HC1C, CCNYL1, CPEB4, OGA, PVR, QKI, CACNA1S, HTT, COL24A1, MAGI2, NRAP, ID1, ARL17B, RPS6KA2, PRKD1, CWF19L2, POLR2A, TSPAN7, ZNF706, LMOD2, FYTTD1, SAMHD1, MT-CO3, SLC60A2, PNPLA7, LRRC39, MAST4, RBFOX1, FMN1, FBXL13, TRPM3, POLB, CHPT1, VMP1, DTNA, USP28, RBMX, SLC16A10, DYSF, RUSC2, RFC3, FASTKD1, ALPK2, C4orf54, KBTBD12, STON2, ATP1A2, PLEKHA5, NHSL1, TGFB1, ZFPM2, ANKFY1, ABCC5, FREM2, SLC38A6, MYL12B, OTUD1, PLXDC2, SYAP1, DCAF8, MRTFB, STK17A, UNC13B, ABCC1, UBA6, ITIH6, MYLK, PHC2, EGLN1, AMOTL1, IGFBP5, CCN1, ENAH, OSBP2, R3HDM1, ZNF83, TOM1, DAPK1, MSS51, MYO18B, MED14, TNS3, PPP3CB, FKTN, DYNC1I1, TECPR2, ATP8A1, MLIP, AUH, TLE4, ANKRD13C, NSD3, PTPRG, KDM3B, CCDC28A, ETV6, CADPS2, CCDC171, UTRN, UBR3, SH3PXD2A, CDC42BPA, GMPR, PNPLA3, DIAPH2, CYP27A1, TBC1D22B, MYH7, LRRFIP1, AAK1, BTRC, ASB5, TMEM117, YBX1, HIF1A, HK1, TMEM63B, FYCO1, IGF1R, HSPB8, PTBP2, PDZRN3, TMTC1, NKTR, KAT2B, RFX3, LRRC37B, JDP2, SLC38A1, CACNA2D3, RPLP2, SGCG, GHR, SIK3, TFPI, MCU, STRIP2, TMEM131L, RPA3, SMG1, MBD5, LSP1, PPIP5K2, DNHD1, KIAA1217, PPP1R12A, KCNQ5, ZNF197, LIMCH1, ARF4, CCNL1, DNAJC16, EYA4, KCNMA1, GADD45A, IFT88, VCL, PRKCQ, MT-ND2, CCDC3, SYNE2, CMSS1, TBC1D19, SORCS2, ABCA6, SDC2, NUBPL, EXOSC10, ARHGEF12, DNAH11, IGF1, HERC1, RAPGEF1, TXLNB, PCNX4, INTS6, EHBP1L1, MAP3K2, ENTREP1, KCNN3, PHACTR2, B4GALT1, PCNT, KIF13A, SYNPO, SORBS3, FCHO2, LRRTM3, PDE11A, OXTR, DRC8, TAOK3, TMEM182, ADGRV1, UBE2G1, MRE11, AEBP2, MGA, AKAP10, JAK1, SLC35F1, FAM13C, RHOA, ZBED5, PRKAA2, NFIB, PIK3R1, RALYL, MTHFD2, RILPL1, PDZD2, SEPTIN9, GRIK1, MT-CO1, PLA2G4C, TTC7B, MT-ND1, SRRM2, SQOR, NME7, HSPB1, PDE7A, SIRAL2, LENG8, ATP13A3, LIN52, ENOX1, STK40, TRIM7, ETS2, PHF21B, SEMA4D, TNFRSF19, MME, PTP4A2, ARID4A, ZNF91, MAST2, BAZ2B, SH3GL1, PLPP7, KANTR, RNF150, CAVIN1, CAPN7, PCM1, TMEM120B, UBE2E1, UACA, WDPCP, MAP2K6, WRN, CLK4, AKAP6, GSN, CAMK2D, AKAP19, FGFR1, MAP4K3, PIP5K1B, NFE2L2, TBC1D8, SETBP1, COL21A1, PUDP, LIMK1, ZNF638, SAA4, EXOC6, TTN, RBPJ, TTC21B, SMYD1, PDS5B, RHOBTB1, DNAJC1, ARHGAP26, RABGAP1, USP13, ZSWIM6, MDM2, TIAL1, UPF3A, HMGN1, PM20D2, UBE4A, NBPF1, TMEM52, ATP9B, GPSM2, PRR16, COL14A1, DYRK2, PATJ, PNISR, SNTB1, NRG4, GAMT, AZIN1, MARK3, PIGB, NFIA, NUCB2, GREB1L, PRPF40B, PXDNL, KIF13B, P4HB, MT-CO2, ADAM9, HP1BP3, CADM2, RBM24, LIMA1, ARFGEF2, FNDC3B, TEAD1, DOCK3, MYOM2, NPIPA1, HMBOX1, ZNF385D, ZFHX4, SYPL2, RNF13, PHEX, RCAN2, STAT3, SND1, PIK3R3, MYL2, HNRNPH1, PEX1, DUS2, SLC12A2, SPRY1, VPS8, LAMA2, COX7A1, SH3BP5, FGD4, GATAD2A, MTR, SLC35A3, BCAR3, EFNA5, SUMF1, TMEM237, VDAC3, YEATS2, SDC4, UNC13C, SYNE1, ANO5, TECR, IGFN1, DHRS7, ASB16, MT-ATP6, CKM, HIVEP3, CAP2, ACIN1, XPO4, XDH, SLC7A6OS, BAG3, PTGFR, DICER1, NHLRC3, ABCA1, CUX2, YARS1, FBXL17, FHOD3, TNRC6B, TRDN, PPP2R2B, FOS, MCL1, PLXNA2, SRGAP2C, VGLL4, CPM, CAPN2, MGLL, OSBPL1A, RAB11FIP1, EGFR, ESCO1, ESRRG, CTNNA3, LRTM1, SUGCT, GTF2IRD1, SBF2, TRDMT1, METTL25, TRIM56, RAB11A, SEMA6C, TNNI1, MYO5A, NEK7, VIRMA, CBX1, PPP2R5C, KCTD1, MPP7, DGLUCY, YPEL2, ASB15, LRRK2, ATP6V0A1, MICAL3, ZER1, LDLRAD3, ATP1B1, ZMYND8, LEPR, EEF1A1, ARHGAP28, MT-ND5, TTC3, IP6K3, COL28A1, PPP3CC, APP, MPV17L, CD82, SKIL, SNN, ACSS2, RPS23, FBXO40, FILIP1, ARHGAP42, NEK10, NFIX, TEAD4, BTBD9, EGR1, BBX, CHRND, RHOBTB3, CFAP61, RNF157, ZNF280D, PTPN11, AIG1, SLC35D1, AHCYL1, FHL2, MYCBP2, FRMD8, CDHR3, D2HGDH, PIGL, MAML3, PABPC4, HYCC1, YBX3, SIPA1L2, ANKRD1, NBDY, HAS2, CD36, HIBADH, USP53, ATRX, GNAQ, DOCK9, COL25A1, NQO2, PLP2, RYR3, PRMT7, TMEM164, ELP2, MT-ND4, USP2, EIF4A1, DDX60L, RPLP1, ATP6V1F, H3-3B, KCP, SFXN4, HDAC4, AFAP1L1, MYOM3, HEXA, ICA1L, SMTNL1, EFCAB7, SLC6A6, MGST3, IFT172, DGKD, EYA1, NCAM1, PLCE1, FKBP5, ACOT11, CEP112, IDH2, FGF11, ZNF385B, GPI, FGGY, SACS, MYH9, AKT3, NRXN3, ACOT9, ARPP21, RAMP1, ACSS1, ZCCHC2, DHRS3, SEMA6D, ZNF429, N4BP2L2, CERKL, SPTB, AFAP1, ITPRID2, TPM1, CREBBP, RRAD, CRBN, DDX17, ADAM23, TSPAN9, B3GNT5, MYL1, BICRAL, PPP1R27, DNAAF9, FBXO32, PDE4D, HEATR5B, GBE1, HS3ST5, DYNC1H1, SFXN5, HSF2, COX6A2, DENND1B, RFX7, THSD4, KLHL31, PARM1, CRY2, KMT5B, KLHL33, SOX7, ZMIZ1, CSNK1A1, SCN5A, KANSL1L, BRWD1, DENND2C, PCMTD1, SFXN1, BACH2, RPS28, CCDC57, ME3, SCFD1, PCSK6, STS, RBMS3, GGT7, CADM1, LATS2, ZNF462, CAV3, MYH2, CAMK2B, TAOK1, ACTN4, DPP6, CAPN3, BLTP1, CEACAM19, ANGPTL4, IQCH, CLCN6, RPL3L, ARHGAP32, MLXIPL, FBXO21, SGCD, CCDC144A, PRMT2, ROR1, FUCA1, GLRX, COL4A3, CMYA5, PHKG1, TULP4, CHD7, RALGAPA1, LRP2BP, GRAMD2B, APC, OSBPL6, TSC2, PPARD, KIAA1328, ATCAY, MIA2, MED13, CCM2, CPNE8, MAP1LC3B, JUNB, MED13L, ELL2, LMO4, CUTC, TNIK, NVL, CDR2, SAT1, IGSF11, GAB1, SRGAP2, NEDD4L, ZFP36, SMCHD1, FXYD1, HMCN1, MDN1, TMEM108, PIK3CA, STRIT1, REPS2, TLE1, MNAT1, HMGN2, ZSCAN18, MAP3K7CL, ATP1B4, SHPRH, MACF1, GNAS, PTPN3, DIAPH1, CDKAL1, TNFRSF12A, WASF2, UGP2, ARHGAP6, PABPN1, GFOD1, FAM204A, LRBA, FRA10AC1, ID3, PRKCE, ARID5B, CYSTM1, CDKN1A, ANKRD12, WNT9A, MEGF10, MSI2, ETF1, GNPTAB, DIP2C, PALM2AKAP2, CRPPA, SHB, KIAA1671, PTPN4, ADAMTS17, TMCC3, HDAC9, CCDC14, AMD1, RBM26, ZNF680, POU2F1, SMG6, ST7, SUN1, COL19A1, INSR, DMPK, TRAK1, AGPAT3, PCDH9, CRK, TPD52L1, PRPF3, PGM5, RUFY2, LMNA, KHDC4, ZNF292, THADA, KDM7A, SPAG1, TMEM178B, SLC22A3, RREB1, L3MBTL4, PCNX1, BICD1, CCAR1, SLC25A45, SAA2, MAP3K20, ADGRA3, SPDYE2, NELFCD, PDGFC, HACD1, FOSL2, RCOR3, EGF, PKD2, WDSUB1, CNNM4, OGDH, TCAIM, UBE2E3, ZMYM4, ME1, ASAH1, PFKFB1, LRRN3, MB, NR4A1, RXRA, IL18, CDH13, SUPT3H, PGAP1, RASA1, CASQ1, BTG2, DDX11, KMT2A, SEC14L1, NT5DC1, MT-CYB, PALLD, MYOT, PACS1, BZW2, TNNT1, SUSD6, USP6, NSL1, MYOZ1, AMPD1, TCAP, TNFRSF10B, ABCG1, PAM, ERBB4, ESYT2, MPDZ, ART1, LUC7L3, PFKFB3, ACACA, ATP2A2, TCF7L1, GNAL, EVI5, ITGA3, ANO6, BPTF, IFRD1, PSMD1, COBLL1, ANK3, CHD6, EDA2R, SIK2, ZFAND3, TEP1, CHP1, AGMAT, NEXN, ADCY2, BCL2L14, BICC1, MAU2, ADD1, SPRED2, NPRL3, CORO1C, KLHL29, AKNAD1, TOGARAM1, BMERB1, PDE7B, ZIC1, SCAF8, ITGB3BP, ERRFI1, NNMT, XPC, MIB1, REEP1, CD99, PPP1R3A, PTPRS, FMNL2, STRN3, COX20, MICU2, MYBPC1, USP24, ATP6V1H, COLQ, RMDN2, TCEA3, CLCN5, ABLIM2, IFT81, TMED4, ADSL, FOXO1, PAMR1, HADH, ADGRL2, SIPA1L3, ZBTB16, ABCA9, RALGAPA2, HBEGF, PRTG, NCOR2, TPM3, PIK3R2, SLC36A2, GLCCI1, CASC3, MAP3K14, LRRC2, EYS, CDC42SE2, MIOS, ZNF106, BLCAP, COX7C, AFDN, ZNF254, CLASP1, CDK5RAP2, ATRNL1, PRRX1, LNPEP, ABCC9, COXFA4, LRRC37A2, DTWD2, RARRES1, E2F8, SESN1, MFGE8, SKIC3, SLC44A1, ZEB2, TMEM38B, ANKRD33B, MICAL2, PDK4, HSPB7, MSL2, ZNF721, RCSD1, CEP85L, PPP1R14C, MAPT, PHF3, TNNC2, ITGA10, B4GALT5, NKAIN2, MBD6, SPAG9, SLF2, TSC22D3, ANXA2, BOD1L1, RTN4, NFATC1, LCOR, GDNF, GLG1, PPP1R12B, KMT2E, PCLO, PRKN, MACROD2, CACNA2D1, LRIG2, HIPK2, YIPF4, CRADD, ADK, TNRC6A, MYOF, SLC25A13, ANKRD36C, SLC40A1, NAALADL2, GPAT3, XIRP2, CHRNG, PRKCH, TPT1, ANK2, KCNJ2, DNMT3A, CACNB1, PPP2R3A, WDFY3, FNIP1, SRPK3, ESR2, TNKS, AGBL1, NEB, BRD4, PLEKHM2, ANAPC16, FHIT, ZDBF2, GPA33, SENP7, MT2A, TMEM135, TBC1D4, MAP3K4, CPSF6, IQCJ-SCHIP1, SNX7

Column: res-133-791-s001.xlsx-All_Cell_Types_DEG-MuSC
Genes (435): ADAMTS10, CDC73, CEBPD, UBE2H, DYRK1A, TSC22D1, EZR, KCNMA1, EPB41L2, RASSF4, TRIM56, ZNF706, APC, USP12, NTM, ZNF44, TMEM50B, DAG1, PTGFRN, GALK2, SRPX2, PER1, RPS18, RPS21, RRBP1, TNNT1, PPM1L, MAP4, KIAA0408, ORC2, GPR173, FBXL13, ENAH, RHEB, RCOR1, PDZD2, CERCAM, RPL36A, TRPM3, HIPK3, LDLR, FANCC, EYA4, TACR1, HSPG2, TSHZ3, ANTXR2, FKBP5, ARL3, SMC6, ADK, MT2A, ANKRD36C, BTBD8, ADAM19, FOXO3, GLRX, ARIH1, MACROD2, HIF3A, KLHL13, VSTM4, NCALD, EXT1, PCGF5, MKLN1, EDDM13, RFTN2, ADARB1, CADM2, KIF13A, NXN, HNRNPH1, MINDY2, SYAP1, ZNF680, ZCCHC7, PLCE1, LSP1, SGCD, FGFR4, RANBP17, UPF3A, CPT1A, MT1X, MT-CO3, PLXDC1, BACH2, NEGR1, RPL34, CLIP4, CEMIP, ELL2, EDN3, TPM1, SIRT2, GSN, RUNX2, CD63, ST8SIA1, NCKAP5, STK24, TMEFF2, STRIT1, TCAP, PABPC1, OSBPL3, BTG2, ZNF331, AGBL1, GNA14, LIFR, UBAP1, TNNI3K, BRAF, SREBF2, RNF150, PRH1, B4GALT1, ERAP1, TBC1D19, BTG1, UST, EGR1, KLF13, SIK3, SLC60A2, KCNIP4, ANTXR1, GFRA1, DDX5, ABCA1, UBC, FGGY, ZFHX3, SCML1, TIMP3, LRMDA, SUGT1, ZNF107, OPN5, AFAP1L2, CRACR2A, MAPT, VIPR2, MAT2A, S100A4, RIF1, MAN1C1, ACADM, FTL, GTF2IRD1, RTL1, POLR2A, ABI3BP, ACSM5, CEP128, OSMR, DNAI4, GLIS3, CDH4, CRISPLD2, COL4A1, RPS5, CHST9, GALNT17, TTC9C, FAM81A, CHD9, ZFP36L2, NLGN4X, COL3A1, RASL10A, ARHGAP29, TPM3, RET, PDP1, GRK5, HS6ST2, CREB5, SLF2, ZNF91, ATP1B3, RAPGEF2, ZBTB16, PDK4, CTNNA3, GBE1, CHRDL2, JUND, IER2, EIF1, DYNC1I1, ANK2, TRIM73, LAMA2, RPL27A, DENND4A, PDE10A, HLA-A, ERGIC1, COL15A1, STXBP1, JKAMP, NET1, PCDH7, DPYD, TNNI1, CYP4V2, NT5C3A, KLF9, ALDH3A2, ZEB1, NR4A1, AKAP6, CACNA2D3, MT-ND2, TPD52L1, DST, LTBP1, OLFML2B, ARHGAP15, ANKUB1, IFNGR2, MTG2, PLEKHA5, EVA1C, TAMM41, G3BP2, FSIP2, FN1, SAMD4A, GLI3, ZNF438, FILIP1L, USP54, ENOX1, ZNF536, GUCY1A2, IL6ST, H3-3B, ZEB2, RAB23, GEN1, MAPK6, TMEM14B, NTRK3, PLEKHH2, ARHGAP21, TNXB, XYLT1, SMARCA2, SHOC1, COL5A1, B2M, TDRP, ZSWIM6, ILKAP, MAL, PDE7A, NFIX, SPTBN1, HMCN2, HDDC2, HS2ST1, STX5, ERCC1, MYO9A, MYH10, ARHGAP12, KLHL41, PNISR, ITGA8, CDH15, TLE3, FOSB, NNMT, YBX3, PTMA, BMP6, RBFOX1, TSC22D3, DLG5, GPCPD1, KCNN3, CCDC85A, CACHD1, TNNT3, STK39, ZFAND5, PTS, KHDRBS3, COL5A2, OPTN, MT-ND5, TNNC1, MYH7, PLAGL1, EIF4A1, TMEM179B, HDAC5, LTBP4, SH3BP5, ZFP36, CAMSAP1, DDR2, FAM217A, CDK8, ATP2B4, CTTN, XPO1, JUNB, VAV3, MFSD11, PROX1, ARHGEF10, ATRN, NBEAL1, LPL, SEC24B, WEE1, EMP2, SEC24A, MB, PTPRG, MYL2, STRN3, GAB1, STAT3, RAB11A, MLLT3, ZNF506, TTLL7, ETF1, CKM, ATL2, DLK1, ECM2, NCOA2, VIM, LRP5, TACC1, DGKD, RBM3, KCNS3, ITGA7, APOE, ADCY7, KANK2, ST3GAL5, FCHO2, LRSAM1, CCNL2, KIAA1217, TPRG1, BICD1, CTNND2, KLF2, TMEM131L, ABCA8, BCAS3, JUN, FOXN3, STX16, SLC19A2, CA3, ZIC1, TP63, MT-ND3, SMARCAD1, KCNQ5, MTERF4, GNAS, CNTLN, TPM4, RSRP1, SIK2, KCNMB4, COL4A2, NLRP1, YWHAZ, SPARCL1, PTPRJ, CRYZL1, HSPA9, IFT122, SLC22A4, MT-CYB, ZNF780B, DUSP1, IPCEF1, TUBA1A, ANGPTL4, LATS2, LMNA, PRKX, IQGAP1, MCL1, RPL3, SYN3, GCNT1, KPNA1, PMP22, EDEM3, TOM1L2, MT-ND1, NOVA1, PDE7B, ACTA1, TMX4, PTPN12, BCAR3, OGT, VCL, SPRY1, TRPC1, ATP2A2, MYBPC1, SLC24A1, CSRP3, CC2D2A, DSCAML1, FOS, BCL2L14, MT-CO2, SACS, FMN1, POR, CHD1, ANXA2, ITGA9, SYT17, PRKCQ, SASH1, CCN1
